Source: Rummagene, which extracts columns of genes from supplementary tables. Genes are given as human symbols even where the study used another organism, and not in the table's order.

Genes (5): SP1 SP2 SP3 SP4 SP5
Column: nutrients-15-02470.pdf-0-Indicator

Genes (7): HP PCSK9 SP1 SP2 SP3 SP4 SP5
Column: nutrients-15-02470.nxml--Indicator
Caption: The factor loadings and standardized coefficients as shown in Figure 2 and **Table 1**  Relationship between latent variables and their indicatorsSP1SP2SP3SP4SP5TCLDL-CApoBLipo (a)GlucoseBPPCSK9

Paper: PMC10255696
